Gene lists read by software from the paper's tables and supplementary files (Rummagene). Names were converted to human gene symbols, whatever the organism studied; row order is not kept.

Genes (11): ACLY ACSL4 ACSS2 ACSS3 ALDH3A1 CD36 CPT1A CPT1C FASN NPR1 SCD
Column: mr-5-5-mr-2025-0035.nxml-Table_1-Key_enzyme

Genes (5): HMGCR LDLR LRP1B SOAT1 SQLE
Column: mr-5-5-mr-2025-0035.nxml-Table_2-Key_enzyme

Paper: PMC12558039
